Source: Rummagene, which extracts columns of genes from supplementary tables. Genes are given as human symbols even where the study used another organism, and not in the table's order.

Genes (1434): PCDHB10, KRT222, PIK3CG, SH3RF3, APOBEC3D, TUBB, GSTM2, TRIQK, ACTG1, TCEAL7, HSPD1, SLC18B1, BCORL1, SIGMAR1, IP6K3, SDCBP, OTOP2, TMEM120B, DNAJC5B, FBXL14, DDX46, PHF11, FOXL2NB, TCTN2, ZNF585A, BPIFB3, OPA3, RPP30, USP51, EPCIP, SUFU, FAM117A, DHDH, KCNJ2, KLF10, N4BP3, OR10T2, PAX7, CR1, FGF11, GLYCTK, STBD1, TTC39C, BBS12, LRATD2, CLDN2, KPNA4, OST4, TCF20, PRKD3, PRR30, ZNF484, ART4, OR5M11, MANBA, MROH1, DHX40, FCGR2A, PHYKPL, MSH3, CHRNB1, MIA2, PRR23A, BORCS7, SAA2, ARGFX, PLA2G4D, GDPD1, CHP1, ARHGEF39, CEP295, C3orf62, PHACTR3, TNFSF4, ZZZ3, KANSL1, AMPH, CLTB, HES7, CCDC34, ATP6V0B, ATF7, TFDP2, ZNF562, GIN1, PPP1R12B, NUDCD1, CERKL, MAP1B, BGN, SNX22, GALNT13, TUBA3D, SORBS1, AGMO, TESMIN, CYP2A7, NCEH1, NTRK3, LAMC1, TRIM65, ABCD1, DAP3, SRI, DNAJC5, OR8S1, CLEC7A, ATG2B, ZNF362, PFDN5, WBP1L, SUV39H2, KCNC1, DMAC2L, PLOD2, CFAP418, CKAP4, GLS, YTHDC1, ZBTB44, SIK3, GNG10, ABHD11, EFNA2, TBX3, COPA, RND2, TOGARAM1, OR52W1, HM13, GRM5, IPO7, TSPAN11, PBRM1, SULT2A1, GNAL, MRPL54, YIPF6, TUBA1B, KCNMB3, FAM169A, PCDH9, IBA57, TRIM13, IQGAP3, PLB1, BRD3OS, EFNB3, DCBLD2, CDKN1A, COLGALT1, SLC37A4, RAB11FIP2, ADAMTS2, C19orf73, DCN, MAP3K12, ZNF416, SYNPR, REG4, TXNDC5, ZIM3, RNF182, ZNF585B, PAQR8, IPO4, PLA2G4C, SFMBT1, ATP6V0A2, RCC2, ZNF662, USP31, FCRLB, LRPPRC, SWT1, DNAJC24, TRA2A, IL1R1, MACROH2A1, RTBDN, AFF3, FLRT3, GOLGA1, WDR7, SELE, TRIM35, ZBTB35, BCL2L15, VWA5B1, ENTREP1, HECTD3, H3C12, EYA3, CTSB, GRIP1, XDH, MDGA2, OR7A17, ZNF652, CHCHD5, DSEL, NCOA7, TRRAP, INHA, IDH3A, OPRK1, WIPF2, OR5D16, ST8SIA1, FRAT1, NAIF1, ZNF440, GLCE, CDH23, ZNF260, PCDH15, C19orf38, GABRB2, CDK5R2, SLC16A1, PDIA3, TMEM92, APOBEC3A, HSPA5, ABHD17B, CPEB1, SLC2A9, WDR43, ANAPC16, KCNJ8, ZNF814, MIER1, UQCRB, USP8, SH3GLB1, DGKZ, OR5M3, LIN28B, ATP6V0A4, FASTKD2, TRDMT1, DRC8, TMOD2, GPR82, UBE2E3, OR5AP2, PACS2, RABGAP1L, FYRD1, CTSO, PYCR1, ITGB1, PIGB, LGALS8, C4BPA, PHTF2, ZCCHC18, TPD52, AXL, STC1, SLC25A24, CLEC4F, APOC2, CLRN3, TBC1D5, ICA1L, BICD2, PAEP, FMN2, TPP2, UNKL, CUL2, CSNK1E, TMEM108, INMT, HTR2B, ZNF680, FUNDC2, IFNW1, TPT1, DHX15, SDR16C5, MOGAT3, TCAIM, GFOD1, KRTAP13-4, GPC6, OR4X1, NCF4, KIAA1549, IRF2BP2, HNRNPL, PLD3, ZKSCAN8, KMO, SRRM4, CAV2, AFG2A, NAPEPLD, ZNF701, TUG1, TUBA3E, FCER2, ERAP1, UBE2K, CACNG8, ZBED1, VNN2, ELMO2, API5, FSD1L, DHTKD1, ATCAY, LARP1B, ARPC1A, CPNE7, NAB1, IFT70A, ITPRID2, STEEP1, AMPD2, ALDH18A1, IL13RA1, CLDN11, SLC5A5, AAR2, SLITRK4, CASS4, TRAF3IP2, TUBA8, CD47, TMEM40, NFIB, MCAM, PCSK5, MEX3C, NUP188, CDHR3, GABBR1, FRMD4B, KLHL5, DCLK1, NSDHL, CPM, ZNF700, PRMT2IP, GPR37L1, MAP2, TTI2, SLC38A1, BUB3, PRDM6, XIRP1, TADA3, PPIAL4C, NPHP1, CAVIN2, PPIAL4D, ZNF740, DMC1, SCN7A, POC5, CRIPT, NMNAT3, PRLR, CAMK2D, TTC38, CMKLR2, APOM, JHY, IL17RD, PDLIM7, PAFAH2, CEP126, PHF20L1, SPTBN4, DDX55, SANBR, CNTROB, CLSPN, ZNF626, DELE1, SERINC2, NPTXR, PADI1, TMEM256, KAZN, UBL3, ADH5, ROS1, MPHOSPH6, HEPACAM, CCR1, MAD2L2, IL22, ZNF197, ABCA13, DCDC2, DNPEP, BANK1, GPRIN3, STK40, HUS1, LIX1, ZNF704, KCTD3, CDK12, TLDC2, TDP1, RAG2, VTI1A, SMYD4, XRCC2, UBE2D4, BMPR1B, PPM1H, ANKRD13C, DCAF10, CXCL2, SPDYA, CORIN, TTC7B, CRYGA, FBXO41, EBNA1BP2, OR9Q1, TOX4, EPS8, PANX3, FBXL17, TEKTL1, SACK1A, ACP3, PRDM16, SELENOP, NCAPG2, CCDC142, SLC36A1, PDK4, CSMD2, MYO10, ZNF169, FBXL15, CACNG4, ACSM3, LITAF, EML1, NSD2, UBOX5, CNTN4, GPR78, COPS2, COX15, NHP2, MAP9, MARVELD1, ZNF764, PRPS1L1, PRSS1, SLC22A15, HAPLN4, AKAP11, KCNAB1, AQP4, CDT1, SFTA2, SSTR2, PRDM1, SLFN13, PCGF2, CCDC6, CHDH, ZNF514, TAOK1, DPH2, VPS41, AP4S1, DAZ3, SLC25A37, MUC3A, DHRS2, FOXO3B, DPPA4, PPIAL4G, DNAL1, TM9SF2, DCTN4, CCDC117, CHL1, PML, ZNF84, ATAD3C, ZNF618, RBM41, GAL3ST4, UTP14A, VIPAS39, PYHIN1, PIK3C2A, NUDT3, LIMS1, MSH2, TMEM268, ZNF451, KCNJ13, CXorf65, RNF213, ABHD4, PAPPA2, REST, MSS51, SP6, MPP4, GPR107, KCNH6, ACVR2B, CRTC3, CBR4, RBM12B, ZNF267, FAM91A1, PRRT3, ACADS, RIOK2, PM20D2, CNKSR3, ZNF431, MIMS1, RBIS, MBOAT1, CACNB2, CREG2, DSC3, KCNQ4, MUC20, PARP11, RAD23A, RIMKLA, LASP1NB, OTUD3, TNRC18, BCAN, BLOC1S3, NUP50, PPIAL4A, ENAM, PRELP, ABL2, RGS7BP, KSR2, TIMP2, ZNF24, C12orf43, NAV3, BLTP2, DZIP1, BTRC, STT3A, NEMP1, CSNK1A1, HECW2, POM121C, PXMP4, CORO7, TRIM47, CCNG1, MPL, LRRIQ1, DNMT3A, GIT2, LDHB, TLCD5, GALNT1, WDR33, OR4C3, XYLT2, RAB27B, ICA1, ZC3H13, FANCD2, DGKG, MCTS1, LPAR4, SNRK, DNAJC25-GNG10, ASTN2, TLCD2, PRSS3, IPO9, ERCC6, SMU1, ELFN2, CEACAM3, HIP1, OR8I2, ATG14, KLHL32, SCN4B, HEATR1, BPIFB1, P2RX7, MCM4, GOLPH3L, CD109, ZSWIM5, POM121, CBLL2, ALG10B, RAB33B, DBT, NLRP5, HECTD1, BACH2, CCNDBP1, ROBO1, GALP, C11orf58, THEMIS, PLPPR2, PLA2G2A, ADAM22, PDIA6, PKIG, ZFAND5, RAP2B, ATP2A2, PABPC1L2A, SLC35E2B, MYL12B, CD151, ERP27, LYRM7, GPHRA, APLP2, TASL, BRD2, FANCA, ZNF674, FAM8A1, ABCB5, MSR1, TUBGCP2, TMEM218, BUD13, TAMALIN, MTCL3, SGPL1, SREK1IP1, CYB5D2, CREM, GCLM, GABRG1, ARHGAP31, CNGA2, TNFSF15, KPNA2, HAUS2, GIMAP5, IGDCC4, NUP58, STRIP1, TMEM267, PDE4A, ZNF79, DYNC1LI1, SPRY3, PRSS33, PER3, NDUFA1, ACMSD, SLCO1A2, OGDH, RBFOX3, SLC24A1, BTBD9, PRR5, MPPED2, TOMM20, ZNF532, MIGA1, CERS2, ZNF493, KLHDC1, PACSIN1, CCND2, RC3H1, TMEM132C, RUNX3, TBCEL, EFNB1, KIAA1614, RAB15, ACYP1, ELAPOR1, ZNF829, PKD2L1, SLC35D1, ARF1, NOL12, LRTM3, ABHD10, ZNF236, KCTD1, B4GALT7, ZGLP1, SUN2, ATXN10, PIGR, TMLHE, CX3CR1, RNF214, KNG1, MICOS10, ZNF714, UTY, NDUFA7, PAFAH1B1, SLITRK5, AGXT, LRRC52, SGK3, CDH6, ZNF266, KCNA4, ZWINT, ITGA2, SLC60A1, ROGDI, ARHGAP26, TCEAL6, MAB21L1, DNAH11, CDC42SE1, C8G, RBP1, COPE, ALDH5A1, NCMAP, PTGER3, MTNR1B, TMEM39A, DAOA, TNFRSF8, NT5DC3, NFYB, LCTL, PDE7A, KLHL28, SDC4, DCTN2, ACBD7, COX20, PRKCG, PNPLA8, OGFOD3, STOML1, RACK1, PCBP2, TLK2, IDH3G, ABCA5, LRG1, ARSB, FAM47C, CABIN1, UBE2R2, ATP13A5, RBMS3, CD7, CRTAM, XAF1, CMIP, HERC1, CCSAP, DIP2C, ADAMTSL1, AQR, NLRP12, ZDHHC20, CFAP97, PFN2, INSR, LPIN3, KCNE3, OR2Z1, ARID4B, MRPL30, FZD3, BNC2, ARL6, RBM19, KCTD21, MOBP, FAM177A1, ZBTB40, PLA2G7, CARD8, FLCN, SPRYD7, LRRC41, DNM1L, ETV6, DTL, MAVS, KICS2, LAPTM4B, SEC31B, ANKEF1, SH2D6, CTRL, GPR137, CDADC1, C1RL, NRXN1, HSCB, FAM25A, CEP41, CAPN5, FAM163B, IFT43, KCTD7, PRMT3, ACOT2, HERC2, DCLK2, FBXO32, ELN, OR7A10, RNF2, LRPAP1, SLC8B1, FGFR1OP2, TFR2, PHC3, LPCAT4, PABPC1L2B, SP1, CHST6, CRTAP, GIMAP2, CWF19L1, SLC22A3, LYPD4, ZBTB8A, ZNF793, ZHX1, TMEM138, CTBP2, RGSL1, RUBCN, CANT1, XIAP, FGL2, VAPB, CCDC102B, CELSR3, ARHGEF10, SPRYD4, CRCP, MEA1, KIAA0825, EFR3B, KRTAP5-8, MR1, CEMIP, KRT13, PCDH8, TRABD2A, SNAP29, PRR9, DNASE1, HECTD2, FAM47E, GIMAP8, MYL1, ZNF430, VANGL1, SLC30A7, GOLGA7B, RASSF6, METTL21A, IKZF4, CDIPT, MCC, PRDX1, RTKN2, YPEL1, BLTP1, UBA6, ZFR2, GAREM2, RNF26, RFC2, ATP2B1, TUBA3C, TRIM56, FAT3, GPSM1, SEC22B, DNAAF8, CALM3, CREB3L1, OR2T6, SYT17, MIDN, ZNF841, ZMAT3, TEAD2, WDFY2, CACNG6, SNX27, FABP2, RRS1, MMP7, DHRS3, SLC19A2, SETD9, ME2, CACNA1I, DDX19A, SETD5, PSCA, NAA15, SLC34A2, POLH, SEC14L5, SCRN1, GDAP2, ACOT4, ALPK2, FMO2, PROSER3, KIF1C, GNAO1, HUWE1, SHOX, GARIN3, ARHGAP25, RIT1, HP1BP3, HEATR3, VPS13A, PPIA, BDNF, ZNF780B, KIF3B, PNMA2, KCNJ5, DAZ1, WAC, TRIM9, CPD, PGPEP1, PI4K2A, XKR3, PTGS2, TAOK2, DSTYK, RAB5B, SIM2, CDC123, TRIM58, CFAP20DC, GCNT1, IMMT, ZBTB2, DCAKD, ITIH2, C2orf68, ENAH, CHD2, GIPC2, MTCL2, STXBP5L, G2E3, DYRK1A, MIDEAS, PLCB3, EPHA5, FERMT2, METTL6, DDT, ZNF491, CPT1A, DDB1, TNFRSF18, NDUFB10, TRPM7, ABCA1, GRM3, SAMHD1, RASSF3, RAP1GDS1, C7orf57, KIAA1143, CTSC, HAS3, CIT, PLK3, TRAF1, CFHR5, MMAB, SBNO1, MFSD8, MAP4K1, FRS2, CDS1, MICAL3, CORO7-PAM16, CYP2B6, PDE4C, SENP5, GUCY1A2, NETO1, RUFY1, PLPPR5, GBP4, FBXO6, SUCNR1, MIEF1, CDC7, APLF, DCT, RBBP8NL, DGKH, RTN3, BAZ2B, LHFPL3, SLC1A2, NOS1AP, SLC71A1, ADGRE2, PIGM, SHISA9, CNP, OR52E8, ZNF566, MUC6, TTLL12, HORMAD1, DDX17, PRDX5, ZNF763, TSPAN2, ARHGAP39, HELZ2, ETNK1, PRPS1, NFATC2IP, PVR, PRAMEF10, ATM, MKLN1, SFMBT2, SPAG4, EI24, SNAI2, GDAP1, ZNF276, OSTF1, LRAT, KIAA0513, TPBG, RUFY2, RTL4, SLC7A14, ZNF587, MOB4, ATP6V0A1, SGK2, TPI1, ADGRG3, ZNF527, PIGK, PFKFB2, CD101, SLC46A1, SATB1, C20orf204, CARNS1, FBXL5, ATP1B2, CXorf38, CTXN2, C5orf47, TM9SF4, IGF1, GPHRB, UBA7, SLC5A6, KRT4, ZNF320, DCLRE1C, ENTPD4, METTL13, SERPINB9, PDGFA, AFAP1L2, TNIK, ARFGAP3, ITGB7, SHISA2, LRRC70, HGSNAT, DNAJC15, RALYL, IGFBP1, KCNK13, STAM, ERBB4, OLFML2A, MSI1, SLC35F1, ZNF705D, KLK3, PLEKHA5, AHCYL1, SYT6, ADGRB2, S100B, ANKRD36, CRIM1, COA7, RBM33, ABCA12, GNB4, RNF212, MAPK1IP1L, GLDN, MAU2, SERTAD2, FBXO10, NKTR, ENSA, TSPAN14, OR4A47, PCYT1A, USP14, TFEC, FFAR2, ERCC6L, RNFT2, HSD11B1, ABCC5, FOXK1, SPECC1, TTC21B, EDDM3A, ERLIN2, NCBP3, NECTIN1, ANKAR, ANK1, LIMK2, KCNMA1, AKAP7, RFTN2, VPS53, PRKAA2, SLC15A2, MPO, NADK2, IRX2, OR52J3, PRXL2A, TIPE1, CYP20A1, EXPH5, BBX, ZC3H7A, ABCA6, STRAP, MACC1, INPP4B, DHRS7C, GIGYF1, ITIH5, USP48, SMARCD1, NEXMIF, EFNA5, OAZ1, STK4, MIMS2, ANAPC4, NEFM, SPAG11B, ATP8B2, SYT16, NUTF2, ABCA3, SMPDL3A, CHML, NUDT15, PPP2R5D, ZNF69, ARFGEF3, PC, SPAG9, RASGRP1, CSMD3, MAP1A, DEFB132, TSPYL4, ACVR1C, CENPB, MYL2, C18orf54, C18orf32, CARD9, FCMR, NLRP8, FAM161A, TCHH, ZNF599, NFIA, MPDZ, SMC4, KRABD2, SDHAF4, TNS3, FOXP4, GRIN2A, PIGS, EMC4, RNF215, S100A3, PCDH7, HMGN1, STON2, HPGD, LRP4, VWA8, NAALAD2, BIVM, CRPPA, SCAND3, SLC17A8, DOCK11, DENND6A, LPP, C5orf24, XPO6, AADACL3, CEPT1, TRANK1, RIPOR2, SIL1, RUNX1T1, CELF2, CSMD1, PARD6B, FAM217B, TMEM209, SERPINE1, LNPEP, KDM6A, IAPP, S100A13, CCL22, TUT7, DAZ4, SLC35C1, BORCS5, PLEKHS1, FDPS, PLEKHM1, FLI1, CAMKK2, CCDC9B, TRPM8, TTN, AP1AR, H2AC4, SORBS3, ZIC5, HPDL, GARRE1, QRICH1, EYS, RAB11FIP1, NHSL1, AP1M1, ODAD3, ECE2, PLPP7, SDC2, EBF3, GALNT5, POLR1A, DBN1, TNPO2, ASPNAT, TRIM36, FBXL20, HDLBP, ATP11B, MYCBP2, TTC9C, C17orf75, TPM3, HCRTR1, RASAL2, ZNF519, PTCH2, SNCAIP, PPP3R1, TSC22D3, ADAM9, AFF2, TBC1D31, CAPZA1, SORBS2, GNAI3, PI4K2B, CAPN9, EGFR, ATP5MC3, ALG11, TOR1AIP2, PPM1E, AMBRA1, ZXDC, STAT3, PALM2AKAP2, SLC26A2, RNF168, ALKBH4, SEMA3C, SCAI, USP3, FUBP1, PDCD7, EARS2, TOM1L1, LRRC58, RGS6, HSPG2, WBP11, TCF7, YJU2, GAS2L2, CBL, S100A14, CIAO1, SBF2, RBBP5, VPS8, MYADM, ADGRF4, SRD5A3, HINT3, TOP1, TXN, RSPRY1, MTG2, EFCAB14, GSG1L, SH3PXD2A, PGAP1, ARHGAP35, SLAIN2, SNAPIN, ZNF133, KREMEN1, VSTM4, MIPOL1, AP3B1, SIGLEC6, TUBA1C, CBX5, SPTLC2, PRSS35, MARVELD3, TUBA1A, ACOT1, HSP90B1, NDFIP2, SARAF, DAZ2, KLHL24, RMI1, DOK6, REPS2, KIAA0408, CCBE1, NDE1, SLC4A5, RAB11FIP5, GPI, GPM6A, ADGRG2, KCNA7, SAYSD1, FAHD1, ITCH, EXOC8, VCPKMT, CISD3, TFAP2A, DTD1, C4orf46, BASP1, FKTN, CENPL, SPTAN1, CORO2A, PDLIM5, MAPK10, NSD1, DNAJC21, WIPF3, ASB2, FNIP1, XYLB, USF3, MYLK3, PLEKHA7, SEL1L, ZNF385A, NOCT, LAMTOR1, RIF1, FBXL8, ATP13A3, NRF1, MXD1, IL17RB, S1PR3, SPATA13, MYO1B, ILF2, LOX, ZYG11B
Column: elife-25237-supp3.xlsx-LARP1-bound_in_growing-Unnamed_1
Caption: genes, translation-related (TR) genes, and the subset of TR genes encoding RPs (Figure 1B; **Supplementary file 3**)  LARP1-bound genes classified as non-TR, TR, and RP-encoding genes.DOI: http://dx.doi.org/10.7554/eLife.25237.018

Genes (258): FAU, CLOCK, ATP2B2, TFDP2, ARID3A, EIF2S3, HELZ2, RPL18, RPL36A, EIF4A1, GTF3C1, PPEF1, DUSP7, EPM2A, PTPRT, PTPN7, PPP1R12A, RPS3, SNAPC1, GLI2, PCBP2, MTCL2, PPM1G, BRF1, RPL35A, FOXO3, LEF1, MYOG, RORA, EPC1, NCEH1, RPL5, PABPN1, CRCP, ANKRD1, RPL15, ASPH, AGO1, NIP7, FGF8, KGD4, ABL2, NFIA, ARNT, MAVS, SP1, MED13, SOX11, TNFSF11, DDX6, G6PD, SSR1, LRRTM2, ANK1, PDXP, PABPC1, MRPL37, CNOT6L, PTEN, CSTF1, DAPK1, DNAJC8, POLR3B, YAP1, IGF1, POU2F1, CREBBP, CNOT1, KLF13, SNRPD1, PTPRE, RHOU, IL11, POLR3GL, BCL11A, IRAK1, RPS27A, RPL39L, PTPRC, PRKCD, MED14, PCBP3, SNRNP200, DUSP19, GTF3C5, MECOM, SKIL, OGG1, SECISBP2, ZMYM4, ANK3, GTF2H3, TFAP2C, SRP19, EIF4G2, PTPN13, SRP72, HNRNPL, KDM1A, EIF4B, WASF3, UBA52, CISD2, EARS2, LDB1, RPS18, HMGB1, POLR3G, HBS1L, PTPN14, DAPP1, BTRC, SRSF6, CASC3, TEAD2, PTPRS, ZFHX2, RPL23A, MTF1, FOXC2, PRKCI, TMTC3, EIF5A, WNT2, RPS15, PNRC2, PPA2, TDG, DUSP10, RPSA, P2RX7, DIAPH1, RPL30, RPS28, NFIB, RSL1D1, IFI16, PAK3, YWHAB, TNIK, ARHGAP4, PPARA, RPL13, FOXQ1, EIF2AK4, TFAP2A, PSMB2, IFNL1, AHI1, HDAC2, HSF4, MYO5A, HAX1, FGF5, DUSP16, RPS27, KLHL20, RPL18A, RPL10, RPL9, TCF20, PSIP1, PKD2, LHX1, E2F4, TEF, MAML1, TGIF2, TNRC6B, AK3, ZMYM6, SLC29A2, HNF4A, BRIP1, RPS12, STYX, BCS1L, EIF5AL1, RPL39, PTPN3, PRPS2, MEF2D, UBE3A, BMAL2, RBM8A, PSME4, RPL37, MTRFR, HAND1, IL1B, SH3KBP1, SLC7A2, EP300, RPL38, IKZF1, GATA4, MITF, PPP3CA, ATRAID, PHAX, MAF, IRF4, RPS3A, SMAD5, PCLO, TGS1, STAT3, RPS6, CREM, TBX19, RPS17, SPAG8, MEN1, NRIP1, RPL41, CRX, NR2F1, NCOA7, RPS24, SERPINE1, CTNNB1, PDP2, YWHAZ, JAK2, SOX6, GDA, HEY2, PSMD11, CDC14B, UBXN2A, CNBP, BMP7, NPM1, RAN, SRSF1, NOS3, RBPJ, MAP3K20, HMGB2, RPL26, RPS10, MRPS16, NXF1, THRAP3, SUPT5H, KLF12, CAVIN1, RPL31, ZMIZ2, KAT2B, FGD4, PKNOX1, RPLP0, RFX3, EGLN3, RTF1, BMS1, NLRP3
Column: elife-25237-supp3.xlsx-LARP1-bound_in_growing-Unnamed_5

Genes (32): RPL18A, RPL26, RPL39, RPS24, RPL5, RPS6, RPS15, RPS3A, RPL18, RPL35A, RPS17, RPL38, RPL23A, RPL9, RPL31, RPS18, RPS28, RPS27A, RPL39L, RPS3, RPS12, RPL10, RPS27, RPL30, RPL15, RPS10, RPLP0, RPSA, RPL41, RPL37, RPL36A, RPL13
Column: elife-25237-supp3.xlsx-LARP1-bound_in_growing-Unnamed_9

Genes (1321): SH3KBP1, ELANE, PI4KA, ARF6, ALDH7A1, SLC41A2, TPT1, PAPPA2, TLR3, PLPPR2, HECW2, MYO5C, PPIP5K2, CRISPLD1, DIAPH3, SSPN, TEX261, SERPINB1, DPY19L4, TMA7, CXXC4, CNTNAP2, DNAH11, MYO10, STIL, MRE11, MIMS1, LPIN3, DNAJC25-GNG10, CCDC141, TRAF2, IGSF3, ATP1A1, TMCC1, CLCN3, ENAH, TMEM45A, CHEK2, FLT3, FAM91A1, SI, CARD8, DPYSL4, BEND3, PODXL, CENPM, LPCAT1, EFNB3, PRRC2B, LYPLA1, MSL2, BRD8, MED29, RNF144B, ZNF589, MAGEA3, USP15, CDIPT, XK, MCC, SDAD1, PGM1, ZNF562, NEBL, GJA10, ZNF764, CATSPERT, ZFX, CNKSR2, PLEKHG6, SUMO3, CRIM1, PLCL1, RAB7A, SENP7, KCNJ2, NUDT4, TIPE1, RBM42, ABHD3, ZNF2, RAP1GAP, SMIM12, SENP5, APH1A, ZNF35, RASSF9, SH3BP2, EPM2AIP1, TENM3, SLC17A4, PARK7, YAF2, DRC8, PLEKHG4, TMCO2, NBR1, PRMT2IP, STAT5B, RTL1, DESI1, ATP5ME, BMP8B, GOLGA7B, B2M, SKP2, IGDCC4, ZNF121, RBBP5, RWDD2B, CLDN22, ZNF678, RASGRP4, TNPO3, RIPOR3, SORD, CLSTN2, PARD6B, POTEE, BTBD9, LRP2, RBM33, CLEC20A, NXPE3, REM1, FAT3, HDAC9, UBAP2L, SERF2, ZNF286A, MBOAT1, ZNF662, AKAP10, G6PC2, TUBB, MACF1, ME2, GABRP, POGLUT1, ANK1, OVGP1, CHST6, DLX6, VAMP4, GNRHR, ERBB4, UPK3BL1, GPR158, LHFPL4, TMOD1, TSPYL1, C16orf54, RNF2, MACC1, CD8A, WDR55, PCDHA5, KRAS, PXDC1, APAF1, APOL6, N4BP1, NR2F2, TRPM5, CASS4, PTBP1, CSMD2, GALK2, TRPM7, MEST, SRCAP, DST, MAVS, MED12L, UNC13A, ST7, PCDHGC4, ULBP1, TMEM87B, NLN, DUSP18, WDR44, TNFSF10, TMEM178B, PTDSS2, COX7A2L, EI24, BMS1, FYRD1, ZNF555, ARHGEF6, SLC39A10, TAMALIN, NOCT, PGPEP1L, WBP1, INTS3, CHST13, PPP6R1, MTERF4, SUMF2, URI1, DCUN1D3, ZBED8L, MCM3AP, LRRC41, HERC4, PUM1, TADA2A, ZNF451, GRIA4, NEK9, XKR9, CLINT1, SOX12, ABCC5, ENDOD1, PNMA2, CAPZA1, CNIH4, MYL6, SLC31A1, PAX8, TRMT112, KCNAB1, TIMMDC1, FANCI, PARP6, NPY5R, FSD2, TBC1D20, OGN, GNG7, PCSK6, EPPIN, AKAP11, PDK3, PPRC1, TNFRSF1B, OTOGL, ATP5MF, SYCP2, KCNH2, HSP90AA1, NSL1, OPALIN, NBPF15, TRO, PPP1CC, RNF125, RETREG3, SLC48A1, FAT2, DEGS1, MYO1H, SNAP23, PRND, PCSK5, CCDC144A, OR10A2, DDX39B, DOCK4, MEX3A, SBNO1, DTX3L, SRCIN1, AP3D1, AFAP1L2, UTP11, HJV, SLAMF7, GABRB2, LUZP2, CNOT7, OR9I1, MAP4K4, AKAP19, SZRD1, FBXO48, TMEM33, NEMP2, ZNF608, PKIA, ZNF793, CREB3L1, NFAT5, GIGYF1, FRMPD4, SH2D4A, PHLDA1, ZHX3, SMIM19, SLC25A45, TGOLN2, NOP53, CEP128, SLC9A6, MIER1, HPGDS, TADA1, RIN2, ERN1, IGFBP5, RTL10, CHMP3, OPHN1, MMS22L, RTN3, ASAP3, AGL, ADTRP, SBF2, PHF21B, CCDC110, FAM78A, MSRB3, TSHZ2, DMXL1, STRN3, ARHGEF1, SLC46A1, HUWE1, AKAP1, ABCB5, CSDE1, CASKIN1, KSR2, ZFP91, SERAC1, DNAH8, UBE2R2, EBF1, BTF3L4, ALPK2, HBQ1, TMEM200A, NUP42, PEG3, MMP16, FKBP10, PKM, TRA2A, OR2G2, GAN, ST6GAL2, FMNL2, ANPEP, STRN4, FUT2, VPS13B, CYB5R3, NDC80, CD3G, AP1S1, CKB, CMTM8, TRMT9B, PPP2R5A, ATP13A4, RUVBL1, MRPS31, FTH1, ARFGEF2, RNF121, AKAP12, GRIA2, DCAF5, OXR1, CLEC2D, UBE2E3, DIP2A, CTC1, LRRC32, C15orf40, GATC, PCLAF, ATP1B1, LHX6, EPHA3, SUSD6, MAGT1, PGPEP1, POGZ, LPAR4, SPN, R3HDM1, RIT1, PEAK3, C2CD4D, PHACTR2, RBBP4, MCF2L2, DTL, DCAF10, LRRC4, TCP11L2, TENM1, VAMP2, PCDHB2, BCL10, EPB41L4B, PRPH, DCT, SPACA1, THOP1, IGF1, SOCS4, NME2, SPDYA, TTBK1, H3-5, SMARCC2, ARL4D, HS2ST1, NALCN, PHGR1, CDC42SE1, MC2R, LSM14A, PAGR1, CHP1, RCC2, PTCH2, RNF19B, ZDHHC9, SAAL1, UVRAG, ALDH1B1, ATF3, MFAP3, ATAD3C, NOB1, ZNF264, H3-3B, SCN2A, RER1, CPPED1, LTAP1, ATP5MC3, INPP5B, POTEJ, MTDH, TMEM9B, DNAL4, ADGRL3, XPO4, SLC38A2, CORO1C, CCNG1, TTLL1, STAT2, XRCC4, NFIB, BUB3, NBPF12, TPI1, ZNF492, NUDCD1, ARNT, UGDH, RYR2, PAK3, WNT16, COL6A5, CORO1B, NPS, SMIM10, TRAT1, KCNMB3, GTPBP2, BSG, WIPF3, COL5A2, TMBIM6, CEP126, LGI2, C8orf34, AAK1, ABHD14A, LHX9, DIAPH1, PGRMC2, STAT3, KCMF1, TMA16, CUL5, R3HDM2, PDE7B, PPP1R10, TXLNA, CAVIN2, UBFD1, FAXC, FAM107A, TFAP4, RFLNB, LEPROT, COQ6, JCHAIN, MAST4, ELFN2, PCLO, SEC61A1, PAQR7, SCNM1, RAC3, RFX2, CCND2, ACBD3, LMLN, KCNMB4, TMEM120B, ATAD1, DYRK2, AADACL3, CFL1, CLIC4, POTEM, ST8SIA4, CC2D1B, ANKRD12, NLGN1, EPB41L3, SEC23IP, SLC12A7, R3HCC1L, OSTF1, PAQR5, ABCA8, CALU, ZNF829, POLR1A, GAREM1, SIDT2, TXNDC12, ARHGAP45, HERC2, ZNF148, SLC35B4, GABRA4, FAM222B, CCDC51, RNF141, CEACAM7, GSDMA, SLC5A1, TMED9, COX6B1, PCDH15, CTNNBIP1, GMFB, NFIX, ECM2, GARIN2, KLHL28, BOD1L1, PTGR3, CPEB1, AUNIP, KDELR1, MDM4, PLPPR1, TBC1D24, ZNF585B, DENND10, CHMP2A, JRKL, TMIE, NCAPD2, CEACAM8, MGARP, PTGES3, FMN2, LSM12, MSR1, WHAMM, RUNX1T1, ACBD7, DSTYK, POLI, CLGN, ETNK1, NIPBL, ZMAT3, EDRF1, PSMB5, SLC25A36, DDX52, TMEM38B, RHBDF1, RFPL3, EPB41, ASB1, WDR12, PCNX3, FASTKD3, PTPN4, KCNJ16, THAP2, HP1BP3, GNG4, ITCH, ADAM22, SLC26A4, PLEKHM3, SYT11, FERMT2, BCL2L14, FLI1, POLQ, FBXO30, MAP4, ACTR10, OTUD7B, HLA-A, PHF6, HMGB3, SLC38A4, KDM6A, POU2F3, ZXDA, NDUFA12, HAUS5, THEMIS, GNAI3, MBOAT7, BCL2L15, ZNF85, UBE2H, STAP2, CDC42BPA, CCSER1, HOOK3, MEFV, GPR37, MAGEA6, PHC1, LIPM, ABHD17B, ZUP1, NECAB1, POTEI, TPR, PRKG1, ABHD14B, CLEC2L, PPP1R14C, RELL1, AFAP1, SRSF9, B3GALNT1, HIC2, ELMOD3, FOLH1, POU2F2, SETD9, RASGRF2, THAP5, PPP6R3, HERC5, AASS, FSHB, SDSL, ZNF229, SLC22A15, POLR2J2, PXMP4, ACOX1, CABLES2, FAM217B, MTFR1, IQGAP3, BCR, MPRIP, METTL21A, CRTAP, SLC25A53, GPR83, SGSM2, MAGEA12, CALM1, RFESD, C11orf58, MESD, PTER, LRRC1, EFNA2, LYST, SUN1, GRAMD2B, DCAF16, PAK1IP1, FXR1, ETV6, UBQLN1, MORN3, RASGRP1, POLR1F, RPP30, MAST3, USP46, TIAM1, HSF5, ETNPPL, XRCC5, ADA2, INO80D, CD109, TAPT1, C18orf32, PLAC8, CD47, RNF14, OPA1, DORIP1, GNG10, CD163L1, NYAP2, NBPF3, KLHL11, IQSEC3, TMEM220, NBPF11, POTEF, LURAP1, ERGIC3, RASSF8, PAFAH1B2, KMT5A, FBXL20, HNRNPL, ZMPSTE24, CCNYL1, SESN1, PALM2AKAP2, ANGEL2, ATP6V1G1, MSANTD4, STX11, AEBP2, ZSWIM5, MYL6B, ARMC3, CHCHD3, NAA38, CBL, VWF, MARVELD1, CDH6, TMEM123, CISD3, NCKAP5, PNLIPRP1, LMOD2, NUP98, GABARAP, RNF34, RHBDF2, RBIS, ZFHX4, MTHFR, ZNF254, VHL, MAK, ZNF268, DUOX2, XPNPEP3, ZSWIM8, KDM3A, ZNF664, IPO7, GSTM3, ALKBH5, FAM217A, SH3TC2, OR6P1, H3-3A, GRINA, GKN1, NDFIP2, AMY2B, PIK3R2, RAP2C, ZNF407, SAMD12, GNB4, TBL1XR1, HLA-G, PIGC, VSTM4, SPTAN1, ZBTB47, TMEM117, SALL2, STMP1, SLC38A8, TFDP2, NTPCR, TMPRSS2, PRKAR1A, ID3, CYCS, GOLGA3, PURA, PSD, DOK7, TASP1, SLC36A2, ERCC1, BCKDHB, GAB3, LRP3, CCL28, GK5, BPI, UBE4A, VENTX, B3GLCT, TPP1, SHOX, NSA2, ATP6V1C1, UQCC3, CKAP4, AFMID, TSPEAR, FOXL2NB, LDAF1, ANKRD22, ATP1B3, MICAL2, PNPLA1, TPD52, SLC26A2, NKX3-1, IMMT, CEP41, FANCD2, MAP2K1, GCC2, TNS4, STK33, ATP13A3, VGLL3, FASTKD2, SUMO2, ZNF80, CEBPZ, MRPS35, MUC20, PRTG, ZMYND11, TTPAL, MTPN, MEIS1, GRAMD1B, DYNLT5, SYN1, NDUFS8, CACNG8, ZNF26, FNDC7, CTBP2, FRG1, ANP32E, PCBP2, ABCC1, P4HA1, UNC13D, KPNB1, PI15, SLC41A1, AGPAT5, SORCS3, CACNA1I, UBL3, OXA1L, SMIM20, TOB1, PTPRB, NKX6-3, UBE2NL, MMAB, PPP3CC, GLTP, SASH3, AKNA, ACADS, ABCC9, WDR33, PPHLN1, ADAT2, BRMS1, SFXN1, C1orf198, MTA2, CSKMT, PIGR, NAA15, DIP2B, NXPH3, OCRL, PPP1CB, TMEFF2, TLCD2, RGS7, SHISA9, WASF2, RHOB, PLXNA4, MFSD12, KCNQ3, TMEM254, TDRD9, KIAA1549, TLE6, BRD3OS, ELOVL1, NHSL1, MIB1, BANK1, AKAP5, DNM1L, SDC4, NME1-NME2, PRKAB1, MT1X, TMUB2, ZNF440, FAHD2A, SLCO2A1, NOL11, PCSK2, VIM, CACNA1A, TTC28, DELE1, NTAN1, LAT2, POU3F4, RAB1A, MALL, FAM114A1, CLEC16A, PUS7, CBX1, CLDN6, TSR2, SALL3, CACHD1, TMED10, RAB2B, TECTA, ANKRD53, SLC35F1, NSUN2, DKK1, OLFML3, UHMK1, PCDHB3, ZC3H12C, SPATS2L, JAGN1, ITSN1, MGA, KLLN, AJUBA, WWC2, PRLR, SDC3, PGM2, MPP7, PPIA, ENTPD7, NCMAP, KAZN, NUP43, SLC39A1, ZSWIM6, RNF144A, VMA21, TMEM182, LAPTM4B, C5orf63, CREBRF, INHBB, RNF7, ZXDC, GLIS2, PDIA6, FAHD2B, TCAF2, NAA30, HSP90AB1, CSNK1A1, ZBTB8A, C10orf67, OSBPL11, KLHL20, ABCA12, PPIP5K1, NOL9, PHF14, MGST3, RRM2B, CLMN, CERS2, MAF1, FEM1C, PIK3C3, CALCOCO2, MIX23, OR6C75, EMD, UQCRB, TRIM65, RPF2, CEP68, MDN1, HGH1, CENPS-CORT, TPM3, SET, LRPAP1, ZNF699, ARL6IP1, SP110, OCSTAMP, NONO, FAM131A, FOXP1, KPNA4, FAHD1, SPON1, PLEKHA7, TAX1BP1, PTMA, XYLT2, LRRC27, IFNAR1, TMEM38A, TRIM56, HM13, ACTG1, SCN1A, MBTD1, ZNF630, ITIH2, ZHX1, POU4F1, ANKRD45, SSR4, ADGRD1, LRRTM4, WAC, VAPB, LRRC75A, RAB12, CALHM2, TPD52L2, MAP4K2, RASL10B, MIDEAS, OR51E2, STX16, ATP1B2, NCAM2, PCDHB16, TRIM44, SKIDA1, CLDND1, ARHGAP11A, CYP20A1, GDAP2, PPP1R9A, WDR47, SPAG6, UBR3, CRIPT, LILRA5, PSENEN, IPO9, MYH4, GABRB1, RPRD2, ENSA, TUFT1, ZNF506, VEGFD, TFPI2, FAM168A, PLSCR4, ADGRL2, APOBEC3D, GSTP1, ZBTB39, TOR1AIP2, SCAND3, SC5D, PLCZ1, CCDC62, ACTBL2, DNAH14, TRIQK, HLA-C, IGSF10, NAALAD2, PSPH, ZSWIM7, TAPBP, ZNF24, SLC1A2, TMEM192, PLXNA3, C9, ZXDB, TAF8, GALNTL6, SERPINA12, SLC16A4, MFSD8, SLFN13, CHCHD2, KCTD7, GNS, GPRIN3, DDX18, CLCN5, BCAP31, SETD5, PAIP2B, SNX8, REEP5, MORC4, RASA4, RGMB, SRD5A3, CCNDBP1, BLOC1S2, ATP8A1, ERLEC1, OCLN, ATP1A2, TAF1D, DNAH1, OTUD3, KIAA0513, PIRT, EEIG1, GPX4, PTGER3, SIGLEC5, RNF168, SUZ12, DAPP1, SIGLEC14, SLC25A5, DZIP3, SPOCK2, KLHL14, DSEL, CDV3, KIAA1143, ARNT2, ALDH16A1, FBXO36, MS4A10, ANP32B, USP22, ATP1A3, COX20, NOD1, WSB1, GNL3L, SLC35E1, TERF2, PCGF3, ANO5, FGB, MIPOL1, USP37, ADAMTS20, IYD, ILF2, YWHAE, C2orf68, SCNN1A, COL3A1, PAQR8, SLC2A10, COMMD2, HOMEZ, CDIN1, PLPP4, RFLNA, SLC5A5, FLRT3, UROC1, DEPDC1, ROBO2, EAF1, VPS35L, SNX22, VSNL1, GPRC5A, GKAP1, SPRR1A, PKIB, UBA6, TDP2, RFX4, FLYWCH2, NAIF1, TM4SF20, SLC5A7, OR5AN1, LTB4R, SLC66A2, SLC4A8, CNKSR3, COL11A1, TRAF3IP2, CELF4, FKRP, ATP6V0A2, TNPO2, ATP7B, DDX1, TAS2R50, EDDM3A, NPTX1, SPECC1, NUCKS1, SCAF4, GRSF1, PSD3, OSTM1, SEC22B, SPATA13, RAB21, ZNF805, ZC3HAV1, LUZP1, SAMD4B, KCNJ14, BCLAF1, ANO10, VIPR2, RANBP1, MRGPRE, ATP8B1, SYNRG, ARHGAP4, NUDT11, TRPC7, ZNF568, SPMAP1, MTPAP, RHOF, DNASE1, TAOK1, ANKRD1, PDE4B, ATF6B, CHD6, IFNAR2, KLHDC1, SSBP1, ZNF417, IQCJ, ZWINT, LRPPRC, HYCC1, CNTN2, CRISPLD2, TWF1, VANGL1, EMP2, ATP6V0A1, PDIA4, LMOD3, FHIP2A, PPARD, PRKAG1, GINS4, PRRC1, LRRK1, EMC10, HIGD1A, NBPF9, POLR3E, CASP14, SLC25A37, MXI1, IL13RA1, NHERF2, TMEM86A, ZNF682, SLC18A2, MRGPRF, MICOS10, PID1, BLTP3A, TCF24, KIAA0825, CDC25B, HOXB8, HSPH1, OSMR, CLPTM1L, ST8SIA1, SGO2, GSPT1, HIF3A, ZNF439, STMN1, BMP8A, FHL2, ZNF423, SIN3A, UBE2N
Column: elife-25237-supp3.xlsx-LARP1-bound_in_mTOR_inactive-Unnamed_1

Genes (361): RBM8A, HBS1L, TAC4, SSR4, GTF3C5, SRPRB, SEC24C, PABPC1, GANAB, LDHB, SRSF10, SCO1, TUBA1C, FECH, RPS5, PPM1A, ZMIZ1, RPL23A, POLR3G, RAN, TCEA1, RBFOX1, FOXA1, HSPA5, SNRPF, HSPA1B, CCT8, ENPP1, SLC25A6, ALG10B, EIF3C, CFDP1, AGO1, PTGS2, RPL7A, RPS7, PSMC3, MED14, EXOSC6, TEAD1, FURIN, TCF3, SMO, HNF4A, C1GALT1C1, SHMT2, RPL4, SGPL1, TUBA1A, GTF2A1, FOXJ3, STT3A, PRKCA, TNPO1, RPSA, DGCR8, NF1, RPL18, SET, COL1A1, EIF3CL, CALR, GTF2A2, MBNL3, RPL30, FGF8, GREM1, SCNM1, SNCA, RPS29, XPO1, RBMX, ACOX1, WTAP, RPL39, PAPOLA, CACNB2, PAIP1, RACK1, TAL1, POLR1B, HMGA1, PTBP1, RPS6, RPS25, RPL32, RPS16, RPS18, FAU, RPL37A, RHBDD1, DARS1, FOXF2, ACVRL1, MRPS10, HNRNPU, L2HGDH, TECR, KHSRP, COL11A1, TRIM13, FLT1, RPL29, PCBP2, RPS28, KIFC3, ARID5B, RPL21, RPS6KB2, PPARD, RPS11, NR3C1, POU2F1, RPL31, RPS17, ITGAV, QKI, XIAP, SLC24A2, PDE6B, SLC25A3, RBM3, RPL36, EYA3, UGGT1, EIF4G2, TSHZ2, DDX6, TACR1, TNRC6B, PRPF40A, MRPS14, NR2C2, RC3H1, MGAT3, CRNKL1, PSME4, SNRPB, BRIP1, RBMS2, RPL6, C1QBP, CRX, ALDH8A1, HNRNPDL, ATR, ELOVL6, SOD1, SRP9, PSMB5, HNRNPF, UBB, FOXP4, TCF4, RBM4, CA5B, EIF4A1, LEF1, NMNAT2, HEY2, MTAP, COASY, CA12, B4GALT2, EYA4, PCDH15, CDKN2B, GALNT2, HDAC1, CNOT6L, WFS1, SSRP1, SOX4, FOXN3, RPL37, MAPK14, PPA2, TOMM22, ASPH, GNA13, RPL17, SREK1IP1, PEG3, SEMA5A, SOX11, EIF4E, TP53, RBM5, INHA, HNRNPA2B1, TIPARP, SRP54, POLR2G, MYOD1, CYP26B1, ANP32A, RPS12, NFIB, RPS15, TNFSF13, IGF1, LMAN1, OPA1, RPS27, AHCY, EIF5A, LHX1, PPP1R2, GTF2F1, KMT2B, MBD2, RBL1, P2RY1, TAF1, BCL11B, RPLP1, MAGOHB, RPS15A, RPS14, CRCP, RPL41, TAT, RPL13, EIF2S1, HPSE, NOTCH1, SSR1, REV3L, SMAD2, DHFR2, ADARB1, TTN, CDC42, GFUS, SNRPE, EIF4A2, TAF7L, YARS1, SSR3, SSB, CLN6, BMPR1A, RPLP0, RPL38, ALDH1A2, FGF5, ACVR2B, STRC, RPS24, PLEKHA1, ALG5, RPS27A, PSMD6, RDH11, MRPL33, NF2, RPL27A, SKIL, HSPD1, ZNF143, LAMA5, RPLP2, RPL27, CTNNB1, FOXA2, HSPA8, PIGU, RPS4X, TPD52L2, PTEN, ADRB1, RORB, HNRNPM, ARL6, RPS3A, TUBA1B, LDHAL6A, RPL39L, MYOG, ERLEC1, AK4, POLR3E, PDIA3, RPL35, SSR2, BSG, HNRNPUL1, RPL10, NFKBIA, RPL13A, CNNM4, RPL26, PBX1, FOXK1, PSMA1, HSPA9, MTR, RPS13, POLR2D, SETX, TFDP2, ERLIN2, FAR1, SENP2, ASNS, CNOT7, NPM1, SMN2, TRPM1, RPL14, EEF2, RPS23, HNRNPL, CHUK, WDR36, SRSF3, PDCD4, RUNX1T1, EEF1G, F9, RPS20, RPS21, SEMA3E, ARSB, EIF4H, ERBB3, RPL22, ACTB, AHR, NONO, NFATC4, CCNT1, UBA52, RPL11, FOXRED2, TOMM7, EIF4EBP1, RPS6KB1, POLR3B, SUMF2, MTHFD2, RPS2, UST, GIGYF2, RPL15, SMN1, HNRNPH3, CDK1, RBMXL1, CFLAR, MGAT2, DNAJC10, VARS1, EEF1A1, RPL9, MTFMT, HEXB, EIF3I, GTF2E1, RPS8, TMTC3
Column: elife-25237-supp3.xlsx-LARP1-bound_in_mTOR_inactive-Unnamed_5

Genes (59): RPL13A, RPL38, RPS20, RPL27A, RPS8, RPL11, RPL31, RPS27A, RPL4, RPS28, RPS18, RPL37A, RPS29, RPS13, RPS15, RPL35, RPS7, RPS21, RPL13, RPS12, RPS27, RPL22, RPLP1, RPL39, RPS6, RPL39L, RPL27, RPL36, RPLP0, RPS5, RPL10, RPS17, RPL32, RPL17, RPS3A, RPS2, RPL9, RPS25, RPL41, RPS14, RPL30, RPS16, RPL18, RPLP2, RPS15A, RPL6, RPL14, RPS4X, RPS23, RPL7A, RPL21, RPL37, RPL29, RPS11, RPS24, RPL26, RPSA, RPL23A, RPL15
Column: elife-25237-supp3.xlsx-LARP1-bound_in_mTOR_inactive-Unnamed_9

Paper: PMC5484620 (part 1 of 2)
